Paper: PMC4856750
Source: Rummagene, which extracts columns of genes from supplementary tables. Genes are given as human symbols even where the study used another organism, and not in the table's order.

Column: mmc1.doc-0-Gene; mmc1.doc-1-Gene; mmc1.doc-2-Gene; mmc1.doc-3-Gene; mmc1.doc-6-Gene
Caption: Supplementary material
Genes (24): ARAP1, CDKAL1, DGKB, FTO, GCKR, GLIS3, IGF2BP2, IRS1, JAZF1, KCNJ11, KCNQ1, MAEA, PEPD, PPARG, PROX1, PSMD6, PTPRD, SLC30A8, SPRY2, SRR, TCF7L2, TP53INP1, UBE2E2, ZFAND3
